Paper: PMC8782719
Gene lists read by software from the paper's tables and supplementary files (Rummagene). Names were converted to human gene symbols, whatever the organism studied; row order is not kept.

Column: 41388_2021_Article_2102.nxml--Genetic_Alteration
Caption: We are gaining a greater understanding of the somatic heterogeneity of DMG [**1**]  Recurring genomic and proteomic alterations in diffuse midline gliomaACVR1ATMATRXBCORBCORL1CCND1/2/3CDK4/6DDX11EGFRFGFR1GNAQIGF2RKDM6AKDRKITKMT5BMETMTORMYCMYCNNF1NTRK1/2/3PDGFRAPIK3CAPIK3R1PPM1DPTENRB1RPTORTERTTOP3ATP53TSC2
Genes (30): ACVR1, ATM, ATRX, BCOR, BCORL1, DDX11, EGFR, FGFR1, GNAQ, IGF2R, KDM6A, KDR, KIT, KMT5B, MET, MTOR, MYC, MYCN, NF1, PDGFRA, PIK3CA, PIK3R1, PPM1D, PTEN, RB1, RPTOR, TERT, TOP3A, TP53, TSC2
